Paper: PMC10357887 (part 2 of 3)
Source: Rummagene, which extracts columns of genes from supplementary tables. Genes are given as human symbols even where the study used another organism, and not in the table's order.

Column: sj-xlsx-5-ini-10.1177_17534259231181029.xlsx-Sheet_1_-_marker_after_filter_u-Unnamed_1
Genes (2176): SRP54, ITK, INTS6L, NUP160, GABPA, S100A11, CLK4, BRCA2, RIC8B, MKLN1, CAPRIN2, GAB1, SYT16, C18orf32, MIF4GD, TNFSF9, PCM1, IFITM2, PRP4K, RB1, LRTM3, GOLGA4, FURIN, AQR, SUCO, OAS1, APEH, CEP85L, YTHDF3, PANK2, CCDC146, CTSD, IL24, MID2, ASB14, S100A4, FGD4, F3, CCNC, RAD21, STOML2, KLRD1, ZFC3H1, SCAND1, UQCRQ, NDEL1, NT5C, ZNF292, SF3B1, ANAPC16, MEF2A, FNBP1, STRN3, PIK3C2A, SPATA6L, TAF9, OVOL1, ZNF83, SH3RF1, SSBP4, GAPVD1, SPON1, AP5B1, KLHL24, TMEM161B, GTF3C6, PARP8, CNOT1, SNIP1, CFTR, PSMA6, SETX, HSPA5, IKZF5, EPN3, SYS1, TRIM37, NFXL1, CBLC, DPM3, AFF1, NUP153, COX5A, NDUFB7, AGO3, ITSN2, SCFD2, CAB39L, TMEM92, POU2F1, TMEM238, SPRY1, ZNF644, NCOA5, STUB1, TECR, ZHX2, BPIFB1, ARPC1B, TDRD7, PSMD8, ZNF267, BMPR2, CLN3, MYO6, CAMK1D, COX6C, PCGF5, TOP2B, MRPS18C, H1-4, FNDC3A, NDUFAF6, SNRK, ST6GALNAC2, SMIM1, ADH1C, RHOF, TSC1, TRAPPC6A, CTSB, TRPS1, IFI27, JMJD6, LARP4B, ALDH1B1, JADE3, GNB2, EDF1, MT2A, GIPC1, ZNF836, DNAJC3, SEC23IP, SAA2, H3-3A, ETS1, ANTKMT, NDUFB10, IQCB1, MARCHF6, CDH11, AGPAT2, RTKN2, UBE3A, FOXO3, MSANTD3, RNF168, GTF2H1, ATP11C, MBNL2, SREBF2, SPAG1, CCN2, GALNT6, CHKB, TM9SF3, KANSL1L, NECAB2, CD24, FAM193A, PPP2CB, DIS3, MXI1, ATF2, LAMTOR5, SMAD5, GABRR2, DNAJC1, FAM184B, OSBPL9, SESTD1, TALDO1, S100A10, RAPGEF2, HIBCH, TYW1B, MRPS30, RNF19A, NEK11, TIFA, SERAC1, BAZ1B, PRRG1, ZNF461, TRIM44, ANKRD35, KIAA0232, EIF3G, SF3B6, SURF2, HS3ST6, BMP2K, TRPC4AP, CXXC5, CBR1, HRAS, SMURF2, GJB2, TENT4A, ZDHHC8, FCGRT, NR6A1, GEN1, DNAI4, C1orf210, GADD45A, COQ10A, NDUFB2, RIF1, C3orf52, KCTD7, MYO9A, PFDN6, CYTIP, ABL1, LGALS3, DNHD1, CFL1, KLF9, MCM9, GTPBP6, ADH7, TFF1, CRYBG3, ATP2C2, FGFRL1, CCL20, ATP5PB, RABGAP1, TBC1D10A, HOOK3, FLCN, DIPK2A, PDS5B, RIMKLA, PSME1, GAB2, CREBRF, USP45, USP34, ZFP36L1, CACHD1, TACC2, VTI1A, SLC30A5, FSD1L, ATP13A2, MT-ND6, LYPLA1, ACAP2, GFPT1, SMC4, TNFRSF10D, TAF10, AHCTF1, BTBD3, TMSB10, RPS6KB1, RASA2, TFDP2, P2RY8, FAM174C, CD151, PEBP1, COMMD3, CLIC3, MID1IP1, BRAF, GPBP1, MMP13, TMEM134, SRSF4, NBL1, BTAF1, LOX, STARD9, CAMTA1, EIF5A, PDHB, TMEM219, SPEN, MGA, STPG4, DDX3Y, GNAI3, RBMS3, ATP6V0B, PDGFC, GLRX, PDP1, NDUFB8, ERO1B, EID1, MZT2B, FBXO2, GSTP1, ELK3, FZD4, NKX2-1, BNIP3L, CERS6, IL7, CNIH4, NDUFA7, CNOT4, PRSS22, EIF3K, CX3CL1, NUDT14, SLC30A7, SLC36A4, TTC21B, MTMR1, GDF15, CAVIN3, SLC9C1, RPS28, PAK1, PRDX2, CCDC18, BCL2L11, CDC25B, TFG, BRIP1, ZNHIT2, SMG1, NOP10, HEBP2, NCOA1, VAMP8, NUP58, KIF20B, PIAS2, FGD6, FEM1C, TANK, DMTF1, AVL9, CSGALNACT2, MRPL36, KMT5B, EMC6, AUTS2, CTR9, ABRACL, PUF60, BIRC6, NFE2L3, R3HCC1L, ARMH3, SYNRG, ZC3H13, FLVCR2, ASH1L, DMTN, MMP7, ARFRP1, KDM1A, KYAT1, GPR135, SMU1, COX5B, MARCHF5, TMED1, MOK, KLHDC10, LAMB3, EBP, MRPL11, ENOX1, DPY30, FRYL, NAGLU, HMGN3, IFNL1, SPATA17, SLC12A6, DYNC2H1, TTBK2, TIMM8B, STRN, B3GNT3, MIS18BP1, GABPB1, VPS54, TULP2, CAMK2D, ADAMTS9, IQGAP1, BAMBI, MORC4, CANX, MSMB, FNBP1L, CHCHD1, PARP10, CTSC, BRCC3, RNMT, LDHAL6A, EGR3, CEP43, ATXN2, PPP3R1, NDUFS5, HS3ST3B1, DCBLD2, HNMT, IDH3G, UIMC1, ASB3, BRK1, CCNT2, METRN, UQCRB, ZNF460, TVP23C, YWHAB, CD320, TMEM203, PRDX3, SLC25A23, ACSS2, GALNT14, UQCC2, FOXJ3, TIAM2, TCEAL1, TPRG1, SMIM5, DONSON, TRAPPC8, CHMP4B, ATP5MG, CRB3, MRPL16, PPP2R3A, IGFBP7, SCFD1, ADNP, ARHGAP32, TRIM13, ARHGEF2, TSHZ1, PHLDA3, USP8, PDXDC1, THBD, ACVR1, SH3GLB2, ATP5MK, CFAP299, ELOB, FNIP1, ZKSCAN8, UBA52, HLA-DPA1, SAMD1, NUP98, TYMP, CADM1, VARS2, LDHC, CSNK1G1, ZNF165, UQCRFS1, PDPR, TM2D2, EIF4A1, ZNF736, ATP6V1G1, DAPK2, ARGLU1, TLE4, RBBP6, WDFY3, CDC73, SLC39A4, PHLDA1, PTPN3, NDUFA13, MPZL2, PPP1R14B, VPS8, CCDC91, ANAPC11, BCL2L2, DNAJC9, BLOC1S4, COX6B1, MTLN, GRN, SOD1, ATE1, ZCCHC7, AVEN, KMT2E, ELK4, LRRFIP2, ROMO1, CD74, SRP14, SMOC1, CYSRT1, MED6, IGFBP2, SLIRP, ACAT2, CAVIN1, HYAL2, BST2, MVD, ZNF407, NME1, SQOR, PLSCR2, POLR2L, DCP1A, HERC1, CCDC93, AGBL4, POLD2, TENT2, ZNF33A, PRKCG, CTNNAL1, XRCC4, ABI2, ALDOC, ZNF546, MIS18A, PRKCA, NDUFA12, SYNE4, ATP1B1, TCIRG1, NDUFB4, TBL1XR1, PI4K2A, NFATC4, PLAAT4, SCAI, ZNF529, PAPOLA, SNRPD1, RFX3, C11orf68, HSBP1, HBEGF, USP9X, USP47, SLC60A2, WDR47, PRKX, ZNF410, PHLDA2, UBL5, TRIM59, PXDNL, USP15, TARBP1, DUSP23, GNL2, GNG5, MT-ATP8, NDUFA3, NDUFV3, RAB17, CDK13, BAZ1A, NR1H2, CFAP69, HES4, CDR2, KAT6B, TUT4, MORF4L1, ZNRD2, OSBPL8, AGBL2, LIN54, LGALS7B, NUB1, ATP5PO, TXNDC17, SCIN, CEP152, ETFBKMT, TBCEL, TEX264, TOR3A, RBAK, ATP2B1, DDT, KAT6A, AP1G1, GATAD2B, ZNF331, ZNF891, UBR3, MAPK8, NR2F6, TTC28, EPHB4, SSBP2, ISYNA1, ZNF490, OVCH1, ARID2, MAGI3, CRY1, LPCAT4, HLA-C, ZCCHC8, NAA35, GSN, STAG1, SBNO1, RIC1, MRPS12, CBFB, SP4, NSD2, ATP5MF, ACIN1, JMY, CLIP4, BANF1, CHD9, DHX9, KRTCAP3, MSRB1, RNASEH2C, LIN52, LMAN1, SMAP1, RWDD4, BIN3, RPS6KA2, SEC24B, PNISR, ATRAID, PPME1, ELOVL1, UBR4, DNAJC19, LDHB, ZFPM2, SFTPB, MRPL4, RBM19, PLAGL1, TIMP3, TRIM29, PLTP, COX8A, ANAPC4, DNAJC13, RARS2, AQP5, ADK, BSG, ILRUN, CAST, TIMP1, NAA16, NUP88, ZNF254, MAP4K5, MAP4, PIWIL2, ORC4, NDRG1, PRKDC, MDK, CNN2, CREB5, IL3RA, H3-3B, SLC34A2, SCEL, ATF6, DCN, SND1, CYP24A1, ZBTB7C, SOX7, ERBB3, PNPLA7, CDC42EP2, FBXL17, DUSP6, ICA1L, PDZD8, PDE8A, CIAPIN1, MTREX, RNH1, ZFYVE16, RALGPS2, TAC1, YIF1A, PAN3, TOMM22, NDUFS8, CDKL3, FBXO42, SAFB, PACS1, FOXQ1, SPOCD1, SSH3, CFH, EXOC6B, CYB5R4, WAPL, SESN2, COX7C, ROBO1, ATP5ME, FAR1, DNAJB9, LRRC49, PATJ, CARD6, FAM89B, FXYD3, MAPK6, ATP6V1C2, COA3, IRF2BP2, SPECC1L, CASC3, AKT3, RBPJ, ATP10D, MYO10, DMXL1, USP2, HES1, CIMAP1B, WLS, HDX, SQLE, RPS29, KDM5A, WDR76, ANKUB1, CNN3, LIMS1, PPIA, HINT1, SOWAHB, RPL22L1, CYB5A, CA9, CORO1B, VPS13A, SOX21, ATP5MJ, KIF1B, RYBP, G2E3, FUT2, SERPINE3, SETBP1, ASAP1, CDKN1C, MET, CXCL17, BACC1, RCC2, HILPDA, PHIP, TLCD3A, SLAIN2, SC5D, AP1AR, MREG, TSEN34, MICOS13, IL18BP, LSS, RPS27L, SMARCA5, CSTPP1, KCNT2, POLE, IFNL3, CLEC7A, MIDEAS, MFN1, ATP5PF, CISD1, GON4L, TEX10, PYCR2, ODR4, ARHGDIB, MTBP, TMEM141, RC3H1, EPS15, MUC5AC, SCAF8, DENND4A, RAET1G, INHBB, MYD88, SMIM22, CLDN10, MTSS1, RNF208, FAM168B, CD9, SEC61A1, SETD2, CRIP1, MEF2C, ST3GAL1, NALF1, PABPC1, KIAA1549, HSPB1, CXADR, GGPS1, TDRP, PLAC8, RAP2A, NUP54, ELOA, S100A2, UBE2G1, MT-ATP6, CEBPD, HUWE1, COX7B, CEP68, PSME2, YES1, SLC6A8, SSNA1, PPIL4, ZNF14, DOP1A, PTPN14, SWT1, MPST, CBLB, HBS1L, MAPRE2, RGS6, VAMP5, KDM4C, EIF4EBP1, C2CD3, PYGL, C1QBP, CTSH, FIS1, HLA-DMA, G3BP2, AMN1, UBR1, FAAP20, C1R, CAPNS2, ZNF117, DNAH11, EYA4, RSBN1, BEX3, FAM194C, ADAM32, SOX5, LACTB, KDM3A, WNT2B, SPINK4, MYO5B, CHCHD10, S100A6, GBE1, TSPO, PMVK, SPECC1, PCNX4, CXCL1, SLC25A5, TMF1, GOLGA3, PDE6D, IPO11, TRAF4, SLIT2, UCP2, UCKL1, TMEM179B, KIF21A, MED26, PRF1, ZNF207, ANKH, MRPS21, HNRNPC, PAFAH1B3, MT1E, SEMA3F, HLA-B, TMEM45A, TBXAS1, ERBIN, JAM3, MTMR2, MYCBP2, PRIM2, PPHLN1, MUC1, CCNYL1, ZNF143, S100A16, NSD3, NCKAP1, ADAMTS17, ARPC4, RPP25L, ZBTB10, LSG1, GPATCH2L, PGLS, DYRK1A, PPM1L, PTGS2, SRSF9, NPIPB5, CEP350, IDO1, SLC9A5, MAGI2, POLA1, SHISA2, EIF4B, STX18, SPINK5, ADAMTS3, LAG3, CHI3L1, LONRF3, PGAP4, SERF2, KDM2A, INTS6, KCNQ5, PNKD, NRF1, BOLA2B, NKTR, APRT, TIMM13, FASTK, TAF3, PMM2, LRRC34, HELZ, EDRF1, IGFL2, ZNF800, C1orf122, GLYR1, IRF2BPL, DNAH7, NCOR1, ELF2, RASSF5, RPUSD1, RABGGTA, PRPF38B, PTAR1, TOR1AIP2, TRAPPC5, USP12, TMEM125, RAB5IF, PET100, MACC1, SREK1, LUC7L3, RAN, ELP6, FIP1L1, KCND2, ADGRG1, SPATA6, NDUFB1, HERC4, GAS2L3, KLHL28, KRT6A, GPRC5C, ZNF638, MUC5B, DUSP5, PRDM10, PCYT2, KIF3C, SLK, MSLN, SBF2, PIN1, ATOSA, SLMAP, DIDO1, FDPS, ANKHD1, MRPL55, ARFGEF1, EBPL, VWA1, PCF11, FGFR3, GDAP2, SPTY2D1, GHR, CEACAM1, XRN2, MT-CO1, TMEM131, PAAF1, TOMM5, GRIP1, RAB6A, PAM, SOWAHC, BORA, C1orf21, HSD17B11, UFM1, PIAS1, SOX4, MMP24OS, DUSP4, TEX261, PLEKHF1, KIZ, FRZB, MORF4L2, PPFIBP1, AMIGO2, MTMR3, RSRC2, MEA1, TTC39C, UNC50, NFE2L1, RNASEK, ZNF148, TTC17, UQCC3, IGFBP4, MRPS15, MRPS25, ASCC3, REX1BD, PUM2, CASP10, CCT7, MRTFA, MED13, ATG16L1, AREG, TXNRD1, TAX1BP3, SCNN1G, LUC7L, STX3, CYP27C1, FAM217A, FAM13B, SYNGR1, NCAPG2, NDUFB3, CD38, CNOT2, IPMK, FAM124A, ARHGAP12, CCL2, ERH, CWF19L1, BACH1, TAX1BP1, GLOD4, KLK8, ID3, POU2F2, KIF2A, NPEPPS, TMEM54, ZBTB11, UBE4B, FRY, USP42, NRDC, NPM2, DPP7, RAB2B, CLTC, AQP3, FYTTD1, S100A14, FBXL15, PTMS, CHCHD6, TNRC6A, MAP3K7, PHF3, PHLPP1, SPDEF, NAA15, TCF12, ARMH4, GEM, EIF6, OSBPL11, NDUFAF3, RRN3, ACER3, CST3, HDLBP, RUSC2, SLPI, DOCK3, MRPL28, FAM117B, RAB22A, ATP13A3, IWS1, PDZD9, JUNB, EPB41L2, KLHL11, CDK11B, POLR2E, RAB8B, PSMB6, NIPBL, CXCL6, SGK3, FOXA1, BLZF1, ZSCAN31, SCAF4, SENP6, RAB9A, ASXL1, TBC1D22B, HLA-A, PDZD11, PSME4, ATP11B, MSH4, NDUFC1, FMNL2, NAF1, GK, ERI1, APBA1, GTF2H4, PRKAA2, DBP, ZMYM4, HERC3, SEC24D, NDUFV1, UBN2, SWAP70, IFRD2, GLIS3, FBXL2, GLIPR1, ZFP36L2, ITGB4, CDC42BPA, TRPM7, PDK1, RICTOR, JPT1, CCN1, DHCR7, SENP5, OPA3, AMPD3, CDYL, SELENON, SPART, SPINT2, DYM, ELP4, GCNA, PCBP1, DNAJC25, EPG5, COPZ1, MED13L, PGM3, TCEAL8, IFITM1, DRC8, MTMR7, PPM1F, CHD7, MCTS1, CD7, SUPT3H, FCHO2, TSKU, LMTK2, ARID4B, IFI6, MAP3K4, RB1CC1, HLA-DRA, ZDHHC20, FST, NUMBL, MORC3, TRIM33, SLC41A2, CALU, DCP2, METTL5, RPL28, ZCRB1, FGFR1OP2, WWC2, CD40, CADPS2, CBX1, H2AC25, MRPL14, LAMC1, ADAM9, MZT2A, KIF18A, TSC22D1, ARAP2, RPGR, TBC1D23, TSHZ2, RNASET2, RPS10, MGAT4B, CEP44, PRUNE1, CYLD, HNRNPA1, PRDM11, CCDC9B, AFDN, ELF1, MRPL40, HIP1, MAN1A2, CFAP96, SFT2D1, KGD4, INTS4, ARIH1, PPP2R2D, EWSR1, ECD, SHOC2, ODC1, RBIS, SDK1, ICE1, PAQR3, PTK2, CXCL2, AATF, PARD3, RHOV, SP3, CAPS2, RTP4, ZNF483, CCDC47, QDPR, GGT6, NICOL1, MMP28, BRD4, TMEM168, IPO8, CHD2, CUL3, MARK3, KLF4, TGIF1, FGF2, TIMM17B, DEXI, TNKS, CFAP20DC, RBM33, NABP1, FRS2, C19orf33, WAC, HNRNPH1, LEPROTL1, MGST1, VEZF1, CXCL13, BAZ2B, DENND1A, MRPL12, CACNB4, HSPA6, NCF1, FMN1, SCGB3A1, PSMB9, ADAM15, LRPPRC, HIVEP2, FILIP1L, CDC7, RIPK1, CYP4B1, EGR2, SUPT16H, HECTD1, WDR20, FASN, KRT5, NR4A2, MCUB, PLCB4, RAP1A, DMAC1, MARCHF8, AKT1, VPS45, COX15, SERPINF1, CHURC1, AP1S1, ETFB, SLFN12L, NEMP1, SLC12A2, PRDX6, CPEB3, UBA6, SNRPF, NAPB, NUFIP2, ATP5F1E, NECAB3, NDUFS7, CHMP1B, CNST, DENND5A, SPRY2, LUC7L2, CLASP1, CA3, UACA, BLOC1S1, SLC38A5, RDH10, MARCHF7, TMEM14C, THOC1, REV3L, SLC50A1, ZNF37A, IFI27L2, FADS2, LZTFL1, NDUFB11, WDR49, UBXN7, SYTL1, LCOR, NDUFS6, PHB1, BCL6, LAMTOR2, RAB7A, GOLGA5, STXBP5, ADCY10, LCN2, PFN1, PNPLA8, DPYD, NFX1, KIAA0753, HIGD1A, PRXL2A, CLK3, SPINT1, H1-10, TRRAP, CTDSP1, PTPRK, AHNAK, ZNF420, PSMB10, ERG28, FER, MRTFB, RSF1, MCPH1, RSRC1, PCMTD1, BTBD10, SETD5, TARS3, PJA2, SPTSSA, FJX1, ABHD11, CLK1, CTDP1, TNS3, PUS7, PRRC2B, MRPL38, MAPK14, HBP1, GULP1, NME7, RNF13, ZBTB44, KPNA1, CSDE1, KLHL22, TMEM147, H4C3, CYP1A1, FDFT1, UNC93B1, DOCK4, CEP95, PIM3, GYS1, ZFAND3, NANOS3, ZFAT, SOCS1, B4GALT4, RMND5A, NME4, MAML2, NR2C2, PIK3C2B, POLR2F, LMO7, SP140L, ATP6V1F, GPC5, TBC1D22A, YIPF3, HTR2B, AP2M1, DCAF10, USP33, ARCN1, KCNK5, ZBTB42, TIMCC, SSR4, METTL16, RANBP2, MRPL57, BTBD9, CEACAM6, UBR2, MOSMO, ARL6IP4, RBX1, CCK, NAA38, HSD17B10, INO80, NHEJ1, FGF13, MT-CO2, TACSTD2, UBR5, UQCRH, CH25H, MIMS2, SLC31A2, SMC5, PPDPF, RBM25, YLPM1, PSMA4, ARLN, DIP2A, ID1, RRH, ATP5MC1, OPA1, MTUS1, SEC63, SLC9D1, MT-ND4, ERCC6L2, RNASE1, DYNLL1, PKP4, KLC1, SLC8A2, TMEM97, ARHGEF12, JAG2, POLD4, SEC23A, UPF3B, CMYA5, PLOD2, NAA25, TMEM43, ALDH7A1, CLDN23, POT1, BCLAF1, S100A9, TPST1, RNF169, KRT4, TBC1D15, KMT2A, ZFX, ARHGAP20, PITRM1, TBC1D9, TASOR2, MIEN1, SLC25A53, RAB25, BANP, SUB1, PUM1, UBASH3B, AGBL3, AFTPH, IFNL2, UBAP1, CDK19, FBXW4, ATP6V1D, LMBR1, CAND1, PLPPR2, DCAF7, MRPS24, SCD, ZNF654, ARHGEF26, ST6GALNAC4, MICOS10, SMDT1, KCNJ2, ACSS3, MAN2A1, SLF1, SLC25A1, PER3, TNKS2, ERC1, ZBTB4, SMAD2, ADGRB3, TVP23B, INKA2, AGR3, SFMBT1, FBXO28, TMEM256, RUNX1, CHD1, ACYP2, DDR1, PCSK5, FAM219A, ZNF451, RSRP1, MT-CO3, PSG4, RUFY1, TMEM205, PABPC1L, CYC1, NEDD8, MRPL52, TNNC1, PLXNB2, ZDHHC11, RPH3AL, ALDH2, VGLL4, MORN5, GPR157, CFB, CDK2AP1, LTN1, SNX13, IFITM3, TES, UBE2M, PCSK6, ZNF326, IVL, KHDRBS3, RPS6KC1, AFG2A, TMSB4X, KANSL1, DHCR24, CALM3, ARFGAP3, LGALS3BP, ARHGEF10, CLASRP, BMP2, SUMO3, KMT2C, EPS8, VSNL1, GIMAP7, PIK3C3, LAMTOR4, SYNGR2, JMJD1C, NSUN5, ITPRIPL1, ANKRD6, ATG14, ATP5IF1, UTP18, BLVRB, ACO1, ROCK1, CWC22, MAP7, DDIT3, VGLL1, PLXND1, MRPS16, MBTD1, TAB2, RPL39L, GSTK1, COXFA4, WDR83OS, COG3, ARTN, SARM1, LATS2, ITGB3BP, PYCARD, TJP3, TCEA2, MAP3K2, DHX57, F12, CDRT4, GOLGB1, NAXE, DNPH1, DNAAF10, UXT, ATP9B, SAA1, ZNF555, PRDX5, ST6GALNAC1, SMAD4, HNRNPU, ANKRD28, PIKFYVE, ZNF32, CPNE9, EHMT1, BBX, VPS26A, CSTB, GCLM, CPAP, TNRC6B, BARX2, MIER1, KRT7, SPAG9, SPAG4, FTL, APEX1, DCTN3, ZRANB3, BCKDK, NWD1, SEC31A, PPP1R12B, PEAK1, FGFBP1, ID2, CXCL8, WDR48, SPTSSB, INSIG2, DENND4C, RASSF3, EPB41L4A, CACNA2D1, RLF, PFKL, HSPE1, TSPYL2, EIF2A, TST, VPS28, MAP2K2, UQCR11, SLITRK6, TBC1D31, UBC, ARFGEF3, DYNLT1, CDC42EP5, FAM91A1, TUFM, NQO2, ZPLD1, PCNX1, PARM1, ARSA, FRAS1, SRPK2, G6PC3, CWF19L2, NUP214, AEBP2, GABRE, ATF7, EIF3H, PIK3CA, RPS23, RAC1, CYREN, LIF, PPP4R3B, TRIP11, PPP1R13B, P4HA1, AMN, CYBC1, IVNS1ABP, PRRC2C, OAZ3, EFHD1, PRDX1, LY6E, IL6, KIAA1671, NSMCE3, ZNF516, LGALS7, TLE5, YTHDC1, ZC3H6, SANBR, CDKL1, PPP1CA, ADCY2, CDYL2, ENTR1, POLR2A, POLR3K, ETNK1, KIAA1958, TRAPPC2L, TSPAN1, CYBA, AVPI1, NOTCH3, PIK3R4, CYP1B1, CP, MT-ND3, NECTIN3, AKAP9, CDK14, CAPN1, ZNF506, UBL3, DNAJC6, CCDC82, VPS13B, MYL6, PYROXD2, CRIP2, ARL4C, CAPZA2, CLEC16A, NLRP1, ABL2, USP53, PALM2AKAP2, OGA, SLC2A3, REPIN1, BTRC, ABCA13, SFN, NDC1, CHCHD5, TMEM160, ALDH3B2, SP6, YRDC, NDUFA11, CCDC144A, RAB3GAP1, RERE, CLIP2, DLST, TRABD, SMPDL3B, VEPH1, BOLA2, ADD1, RBM12, AMPD1, SCYL2, FDX2, PLEKHA5, SAMD4A, USP48, LCORL, ANKRD10, STXBP4, DIS3L, UQCR10, PIGR, CCNI, ZNF432, GPR107, ARFIP1, NHP2, MAFB, MRPL41, BRWD1, PHPT1, SLC35A4, SAMD8, CD109, FXR1, KRTCAP2, HSP90B1, INSIG1, HLA-DRB1, SEH1L, TLK2, CSPP1, PPARD, TPD52, EPC2, AP1S2, UMAD1, RARRES2, QKI, SPIN1, SMCHD1, TUBA4A, PILRA, SERPING1, PACSIN3, TICAM2, QSER1, H2AJ, XKR9, VSIG1, TNPO3, CD81, GPC1, DCDC1, S100A8, ZMYM5, TGFB1, RNF185, PERP, ST7, TGFB2, POLR2J, ENKUR, GTF2H5, ENC1, RHOB, FBXW7, PICALM, MAGED2, GIPC2, INTS5, LRCH3, ECE1, MRPL34, CTDNEP1, CAPG, YY1, PPM1D, TET2, CDC5L, MIA3, KATNAL2, CCDC62, HECTD2, ZDHHC17, PPP6R3, GPX3, OGT, PNRC1, VOPP1, SFSWAP, ANKRD36C, STX5, MYC, PRPF3, SHMT2, ATP5F1D, B2M, EPHA2, PSMB5, CRABP2, LPGAT1, PTP4A3, SELENOH, CCNA1, NAP1L1, DHX15, TNFRSF6B, APOBEC3A, EHMT2, MAST3, COPA, PGP, MAP2K4, EYA3, ATP5MC3, COPS9, TESC, CSTA, FKBP1A, CKB, TMC8, ANKRD17, SCAPER, ANKRD11, PCCA, ALPK1, CORO1C, KRT19, NRIP1, FSTL3, TPI1, SLC33A1, CRCT1, MATR3, SYNJ1, BRMS1L, SPDYA, LIG1, GADD45GIP1, SUMO2, SCAF11, SCGB1A1, NR4A1, MRPS33, CDV3, TMEM265, HAS3, STRBP, NAV3, IL6ST, MRPL20, SACK1A, MYO1D, RSPH3, NGLY1, MEIS2, SDC1, PPP2R2A, CHORDC1, CCDC85B, ABHD5, ZSWIM6, DBI, ZBTB20, EVI5, ISG15, MIMS1, MACO1, UBQLN1, MAP7D2, MVK, TRMT11, RFX2, UBXN8, LSMEM1, ATP5F1B, HK2, UPF2, CLOCK, MAP2K1, BRWD3, UTY, POLR2G, RABGEF1, COG5, FANCC, VIL1, TRIP12, SERPINB3, PNN, KPNA4, SHC1, VPS33A, RNF38, ATP5PD, OTUD7B, ECH1, SH3BGRL3, WBP11, FUBP1, ENDOG, RHBDD2, RAPH1, TTC23L, TSC22D2, RNF216, DDRGK1, REC114, RBM10, TP53BP2, ZBP1, S100P, CCND2, ANKLE2, UBE2E2, ZNF782, COA4, CIP2A, ARFGEF2, ZBTB46, MIA2, CHCHD3, KAZN, MAP3K8, GLS, IER3, TM7SF3, NME2, CAPS, DNTTIP2, TNS1, JAG1, DNAJC10, NFAT5, SPACA6, SPRR2D, RAB27A, STARD10, TNFRSF12A, DGKH, DTNBP1, SNRPE, STK3, FAM13A, SLC25A11, TRAPPC10, AP2S1, HMG20A, MAEA, SPRR1B, GNA13, ITM2B, WDR17, EZH2, MYL9, SLC44A2, SPAG6, DUOX2, CDKAL1, POLR2B, PHC3, KLHL15, WRN, ZNF721, RPL27, HMBOX1, STON2, USP3, CD2AP, GPR108, POLR2I, FANCI, USP32, THAP7, PTGES2, AUH, UTRN, ATOX1, CITED2, SLC16A10, ZNF568, CCSER1, CTNNBIP1, LAGE3, EPB41L5, FZD8, DCAF6, TTLL3, PRKCI, E2F6, RAPGEF6, BTG2, LEMD3, CRACR2B, ECHS1, BIK, MPG, TIPE1, KHDC4, AURKAIP1, PPP1R11, TSTD1, AGBL5, DIAPH1, MYSM1, CTBP1, TNRC6C, ZEB1, INPP1, MON2, NCAPD2, TMEM69, COX7A2, ACADVL, AFF4, RASAL2, CPNE8, NF1, MT-CYB, CFAP161, WWP1, BAD, GRB10, ADIRF, PPIC, PYGM, RAB5A, WDR27, REV1, NPC2, ARHGAP5, PGAM1, CAV2, PRMT1, COX14, NDUFAB1

Column: sj-xlsx-8-ini-10.1177_17534259231181029.xlsx-Sheet_1_-_marker_after_filter_u-CD4_T_cell_VE_IAV_vs_IAV_all_significant_genes
Caption: sj-xlsx-8-ini-10.1177_17534259231181029 - Supplemental material for Single cell RNA-sequencing of human precision-cut lung slices: A novel approach to study the effect of vaping and viral infection on lung health  Click here for additional data file
Genes (100): FGF13, ABCA13, DCN, MCTP1, S100A2, FBXO44, SOX5, TIMM8B, IFI27, THRB, MICOS13, ROS1, CCDC80, CCL4L2, RPS21, NME2, PCDH7, RPL27, NDUFB1, CADPS2, NKG7, GULP1, CD7, RPL37A, RARRES2, DNAH12, H1-3, CXCR4, H1-4, CAMP, CYREN, CD52, DNAH11, ITGB8, MT2A, AKR1C3, RPS29, MT1G, MACC1, LIF, H4C3, CD3D, MUC16, ATP5MK, COX7C, RPL41, HCST, TBP, CLIC3, TAGLN, CRIP1, RPS27, HSD11B1, ATP5F1E, LGALS1, STPG4, ZFPM2, MT1X, UBA52, RPL38, HES4, CCL2, COA3, ARMCX1, LUM, S100A6, FHIP1A, TMSB10, PLAAT4, GRHL2, RAVER2, ID1, AQP5, ST3GAL2, ZSWIM7, PARD3, MYO5B, MT1E, CST6, NDUFA3, PTGDS, CCL3L3, RPL37, TIMP1, RPS10, ANTKMT, GJB7, IGF2BP2, IFI27L2, XCL2, CXCR3, NICOL1, C1orf56, S100A4, TMPRSS4, IMMP2L, KRT23, ZFP36L2, XCL1, DLEU7

Column: sj-xlsx-8-ini-10.1177_17534259231181029.xlsx-Sheet_1_-_marker_after_filter_u-Unnamed_1
Genes (102): ATP5MK, ATP5F1E, AKR1C3, PLAAT4, RPL37A, MYO5B, HES4, CST6, GRHL2, TMPRSS4, IFI27L2, TIMP1, ZSWIM7, C1orf56, RPL38, AQP5, CYREN, TMSB10, MCTP1, CD52, MT-ATP8, ABCA13, XCL1, LIF, FGF13, CAMP, H1-4, ST3GAL2, CD3D, RPS27, TBP, NME2, RARRES2, RPL27, CCL4L2, RPL41, NDUFA3, ARMCX1, CXCR3, COX7C, STPG4, PTGDS, HCST, LUM, ZFPM2, GULP1, RAVER2, CCL3L1, PARD3, S100A2, FBXO44, ID1, NICOL1, SOX5, CLIC3, TAGLN, CCDC80, S100A6, RPL37, NCOR2, UBA52, MACC1, FHIP1A, H4C3, RPS10, ROS1, MT2A, ANTKMT, DNAH12, CCL2, NDUFB1, HSD11B1, CRIP1, MT1E, RPS21, IMMP2L, CXCR4, THRB, XCL2, RPS29, GJB7, COA3, DCN, MT1X, TIMM8B, PCDH7, CADPS2, DNAH11, NKG7, ITGB8, CD7, MICOS13, DLEU7, H1-3, ZFP36L2, IFI27, MUC16, KRT23, S100A4, LGALS1, IGF2BP2, MT1G

Column: sj-xlsx-16-ini-10.1177_17534259231181029.xlsx-Sheet_1_-_marker_after_filter_u-Vascular_endothelial_cells_VE_IAV_vs_IAV_all_significant_genes
Caption: sj-xlsx-16-ini-10.1177_17534259231181029 - Supplemental material for Single cell RNA-sequencing of human precision-cut lung slices: A novel approach to study the effect of vaping and viral infection on lung health  Click here for additional data file
Genes (45): NRCAM, ABCA10, INHBA, ABHD3, ITGA9, NHERF2, TMEFF2, ADGRG6, SLC8A2, THBS1, SHOC1, TP63, HLA-DOB, DST, SEMA3A, PRELID2, CLDN5, GNG11, MAGI3, CCL13, DLG2, NLGN4Y, CFAP20DC, LIPG, TSHZ2, ZFHX4, SLC16A7, MT1E, TENM3, MAP4K2, S100A4, EFNA5, PGM5, GABRE, PELI2, SLC16A10, S100A6, KLHL3, OR2I1, SLC7A1, NRP2, CCL4L2, MARK1, SLC5A4, CLEC14A

Column: sj-xlsx-16-ini-10.1177_17534259231181029.xlsx-Sheet_1_-_marker_after_filter_u-Unnamed_1
Genes (47): SLC16A7, ABHD3, TSHZ2, S100A6, ABCA10, NHERF2, SHOC1, SLC16A10, PGM5, NLGN4Y, MAGI3, SLC8A2, LIPG, MT-ATP8, MAP4K2, SLC7A1, CLDN5, TP63, INHBA, KLHL3, TMEFF2, PRELID2, ADGRG6, CCL13, HLA-DOB, CFAP20DC, THBS1, MT1E, SLC5A4, ZFHX4, NRP2, OR2I1, DLG2, NRCAM, MT-ND6, TENM3, CCL4L2, SEMA3A, MARK1, PELI2, GNG11, ITGA9, GABRE, CLEC14A, EFNA5, S100A4, DST

Column: sj-xlsx-6-ini-10.1177_17534259231181029.xlsx-Sheet_1_-_marker_after_filter_u-Basal_cell_VE_vs_all_significant_genes; sj-xlsx-6-ini-10.1177_17534259231181029.xlsx-Sheet_1_-_marker_after_filter_u-Unnamed_1
Caption: sj-xlsx-6-ini-10.1177_17534259231181029 - Supplemental material for Single cell RNA-sequencing of human precision-cut lung slices: A novel approach to study the effect of vaping and viral infection on lung health  Click here for additional data file
Genes (105): DOCK5, CACNB4, MIMS2, ST8SIA4, FSTL4, KYAT1, TOX, ZNF331, PITPNC1, SLFN12L, TCIM, CCK, ELMOD2, WWOX, BMPER, SYTL2, B4GALNT3, BCKDHB, DUSP6, NELL2, CYP4B1, MYOM1, CAPNS2, TGFB2, LGALSL, ABCA13, CCDC181, XPR1, GALNT18, CFH, CLU, RBFOX1, RASD1, DNAH5, CNTN4, FGF13, HMCN1, MMP1, FGFR1, CCL2, GULP1, MYEOV, SLC12A2, NRP1, AXL, TMTC1, SVOPL, CDH4, SEMA4B, MYO5B, RGS6, MPV17L, LNX1, MT1E, JAG2, NR4A3, RASGRP3, LRMDA, MT2A, PDE3B, GDA, PHLDA1, MFNG, SLC4A4, CEMIP, KRT75, SMYD3, RALGPS2, PRSS21, EHD4, SNCG, DUSP23, CACNG4, NMUR2, AOAH, THSD7B, MARCHF1, SLC4A7, DSG3, MCTP2, ITGA4, CEMIP2, PI3, GIPC2, CLIP4, APOD, SLPI, ST3GAL5, RNF175, CP, AKR1C1, MACROD2, CXCL2, TSHZ2, MORF4L2, ADAMTS3, ARID2, TESC, KCNQ3, GALNT10, SLC34A2, KATNIP, SRPX2, ADM, KIAA1614

Column: sj-xlsx-13-ini-10.1177_17534259231181029.xlsx-Sheet_1_-_marker_after_filter_u-Macrophage_Monocyte_VE_IAV_vs_IAV_all_significant_genes
Caption: sj-xlsx-13-ini-10.1177_17534259231181029 - Supplemental material for Single cell RNA-sequencing of human precision-cut lung slices: A novel approach to study the effect of vaping and viral infection on lung health  Click here for additional data file
Genes (214): MBD5, TC2N, P2RY1, CCL4, UBN2, DONSON, NAALADL2, FKBP5, CKMT2, KRT23, VPS13C, SCFD2, TBC1D32, SHOC1, TUT4, ACOXL, FAM43A, LYSET, FBXW7, STX19, CHST2, AKR1B1, PLAAT1, CALCB, TEKT1, TMCC1, FBXL13, ZNHIT6, TBC1D5, MATR3, RAD51B, MARF1, RFX3, C17orf75, ZNF441, TNNC1, RUFY2, LUM, ADAMTSL1, EGR4, ALPK1, ALG11, CYREN, KLHDC1, CNTLN, ARHGEF28, ELK3, FER, MTBP, CD40, MAK, OBSCN, MRE11, AKR1C3, TENT4A, OSBPL9, USP25, STARD9, PDSS2, DNASE2B, SYT16, MAP7D2, CCL20, DLG2, OTOA, CDIN1, CHRNE, ANKRD36C, QPCT, LIG3, CHD7, MAN2A1, TTC39A, ZNF141, ASCC3, MTA3, UBR5, ADD1, ADGRG2, KNOP1, PGAP1, H1-3, PEAK1, TMEM273, RAB27B, NRIP1, NPIPB5, PRKN, TNF, BRD10, GRIP1, ZNF490, LEO1, RBP1, CC2D2A, TDRKH, CEP295, ANKUB1, CAMP, FAT3, TNNI3K, LEPR, FGGY, WDR27, ANXA2R, MT1E, SUGCT, ASPHD2, APOC2, CNTRL, TBCK, SERPINE2, CHML, HTR2B, FXYD2, N4BP2, DPYS, ATP1B1, ICE1, RPS21, HSPA5, TMSB10, CDK13, IFI6, CNOT6L, SPN, CCL4L2, SPECC1, LIN54, PMM2, ZFP30, XYLT1, NUBPL, ZNF782, LHX4, STXBP4, STAP1, SYNE1, MIA3, LRP1B, IL6, GLCCI1, NUCLEOLIN, TAFA2, USP37, SULF2, FAAH2, GPHRB, ZMAT1, ZC3H11A, ARHGEF35, ANKDD1A, TUBGCP5, S100A4, TNC, ABAT, PAQR3, COL10A1, SCIN, LSMEM2, GEN1, GOLGB1, CENPX, LAMA2, UTY, SLC4A5, COLGALT2, CTTNBP2, TRIP12, PPARGC1A, C3orf52, KDM1A, ACADSB, SLC7A2, CCL3L3, PHPT1, AMPD3, ZNF891, TNFSF9, BRWD3, SETX, IMMP2L, AQP5, ZNF808, RBKS, CDC42BPB, USP13, SNX25, KIAA0232, XRCC4, RHBDD1, CXCL9, DNAH11, WDPCP, PIGN, NHSL1, ZBTB20, HCST, TXNIP, NBPF14, ADAM28, PDE5A, SLFN11, MTSS1, SLF2, PCED1B, H1-4, PACRGL, INTS6L, AKAP11, SHTN1, UMAD1, KIAA1328, TNKS

Column: sj-xlsx-13-ini-10.1177_17534259231181029.xlsx-Sheet_1_-_marker_after_filter_u-Unnamed_1
Genes (217): SLC4A5, FGGY, GEN1, WDR27, ARHGEF35, RHBDD1, RUFY2, NPIPB5, TAFA2, XRCC4, FAT3, KIAA0232, QPCT, CALCB, ALG11, TMCC1, WDPCP, DNASE2B, SYNE1, ANXA2R, CEP295, VPS13C, RPS21, TNNI3K, MAN2A1, CKMT2, ASPHD2, FBXL13, AMPD3, IL6, KIAA1328, GPHRB, SPN, SULF2, MAK, CHRNE, CTTNBP2, FAAH2, ADGRG2, SLFN11, GOLGB1, LRP1B, AKAP11, USP37, KNOP1, ANKUB1, ACOXL, ADD1, RAB27B, MRE11, TDRKH, MBD5, AQP5, H1-4, DPYS, SLF2, UBR5, ADAMTSL1, RAD51B, ZNF808, CNTRL, ZNF891, TNKS, ACADSB, C17orf75, FAM43A, N4BP2, LIN54, ZNF141, ZNHIT6, MT-ATP8, APOC2, OTOA, ZNF490, CHML, SNX25, CC2D2A, MT1E, C3orf52, GLCCI1, TENT4A, HCST, CCL4, UBN2, CD40, TXNIP, UMAD1, CDK13, PEAK1, USP13, ZC3H11A, TUBGCP5, TBC1D5, SLC7A2, HSPA5, MARF1, RFX3, TMSB10, ADAM28, S100A4, ANKRD36C, ZFP30, NAALADL2, LUM, LIG3, P2RY1, TMEM273, LAMA2, PHPT1, DNAH11, CDIN1, KRT23, AKR1B1, NHSL1, KLHDC1, BRWD3, TEKT1, MT-ND4L, NBPF14, ZBTB20, LYSET, KDM1A, RBP1, PGAP1, IFI6, SCFD2, STAP1, PCED1B, ABAT, STXBP4, LSMEM2, USP25, FER, SYT16, COLGALT2, RBKS, CNOT6L, ANKDD1A, TNC, CCL4L2, ATP1B1, MTSS1, MAP7D2, FBXW7, PIGN, SPECC1, TNF, PPARGC1A, TC2N, CCL20, SHTN1, COL10A1, PLAAT1, DONSON, TNFSF9, AKR1C3, CDC42BPB, OBSCN, CENPX, NUCLEOLIN, SHOC1, IMMP2L, UTY, LEPR, CAMP, SCIN, SUGCT, ELK3, PAQR3, INTS6L, MTA3, ICE1, STX19, TUT4, NRIP1, CXCL9, CHD7, OSBPL9, BRD10, NUBPL, SETX, PDSS2, FKBP5, PACRGL, H1-3, FXYD2, PRKN, ZMAT1, PMM2, MT-ND6, PDE5A, CNTLN, TTC39A, EGR4, CHST2, MATR3, TNNC1, DLG2, ZNF782, TRIP12, LEO1, ARHGEF28, XYLT1, MIA3, HTR2B, TBCK, ASCC3, GRIP1, ZNF441, ALPK1, CYREN, STARD9, TBC1D32, MTBP, SERPINE2, CCL3L1, LHX4

Column: sj-xlsx-15-ini-10.1177_17534259231181029.xlsx-Sheet_1_-_marker_after_filter_u-Vascular_endothelial_cells_VE_vs_all_significant_genes; sj-xlsx-15-ini-10.1177_17534259231181029.xlsx-Sheet_1_-_marker_after_filter_u-Unnamed_1
Caption: sj-xlsx-15-ini-10.1177_17534259231181029 - Supplemental material for Single cell RNA-sequencing of human precision-cut lung slices: A novel approach to study the effect of vaping and viral infection on lung health  Click here for additional data file
Genes (29): INSR, MYRIP, MGMT, ARRDC4, THBS1, MMRN1, PREX2, MMP16, TXNIP, GASK1B, POSTN, ASPH, STK32B, SLC6A14, ST3GAL6, CCL14, ZNF385D, HDAC9, MYO1D, AHRR, FABP5, PRXL2A, HSPG2, NUAK1, FAM107A, SESN3, CPE, SLC38A1, CYTL1

Column: sj-xlsx-11-ini-10.1177_17534259231181029.xlsx-Sheet_1_-_marker_after_filter_u-Fibroblasts_VE_vs_all_significant_genes; sj-xlsx-11-ini-10.1177_17534259231181029.xlsx-Sheet_1_-_marker_after_filter_u-Unnamed_1
Caption: sj-xlsx-11-ini-10.1177_17534259231181029 - Supplemental material for Single cell RNA-sequencing of human precision-cut lung slices: A novel approach to study the effect of vaping and viral infection on lung health  Click here for additional data file
Genes (44): EVA1A, PTPRT, NCAM2, STC1, RARRES1, SLCO2B1, CYP7B1, KCND2, IL1RN, IGFN1, RANBP3L, FAM110C, PPP1R14C, PCOLCE2, CA9, CRLF2, PRELP, SEMA3C, APOE, TENM3, HJV, SERPINE2, SLC6A14, TPSB2, FHIP1A, TMEM176B, TENM2, SCARA5, CXCL5, PRSS35, MAOB, SLC40A1, CD69, AGMO, CDH23, BMPER, ZSWIM5, SGPP2, GPX3, PCDH15, PTX3, KRT17, CSMD1, ROS1
